Paper: PMC7374087
Gene lists read by software from the paper's tables and supplementary files (Rummagene). Names were converted to human gene symbols, whatever the organism studied; row order is not kept.

Column: 41598_2020_69059_MOESM2_ESM.xlsx-PuiBALL_with_purity_4_pp-Unnamed_12
Caption: complete genetic lists of this eight trio samples were summarized in the supplementary Table **2**  Supplementary table 2
Genes (428): ABCA10, ACAP2, ACCS, ACRBP, ACSL6, ACSM2B, ADAMTS13, ADCY1, ADGRD1, ADISSP, AFG2A, AJM1, AKAP6, AMPD3, ANKRD17, ANKRD55, ANKS1A, ANO8, AP3B2, APLP2, AQP2, AQP4, ARB2A, ARFRP1, ARL4A, ASCC2, ASPNAT, ATP11A, ATP2B2, ATP2C2, ATXN1, AVPR1A, B3GALT4, B4GALNT4, BAIAP2L2, BNC2, BTBD9, C11orf87, C1orf21, C3orf18, CADPS, CADPS2, CBFA2T3, CCDC138, CCDC185, CCDC8, CCDC92, CDC16, CDCP2, CDKL5, CEBPZ, CEP152, CEP250, CERCAM, CETP, CHAT, CHD3, CHD5, CHMP7, CHRNB1, CILP, CIROZ, CLCA1, CLCN4, CLCN7, CLDN11, CLIP2, CLUL1, CNP, COG4, COL20A1, COL7A1, COLEC10, CRACD, CRADD, CROCC, CSDC2, CTCF, CTSC, CUL9, CYCS, CYP27A1, DBNL, DCAF12L2, DENND10, DIAPH1, DIAPH2, DLG2, DLGAP1, DNAH11, DNAH3, DOC2A, DPP9, DSG4, DST, DVL1, EDARADD, EDNRA, EFEMP2, ELF4, ELMO3, EMC1, EML6, EN1, EPB41L4B, EXOC7, FAP, FASN, FBLL1, FBXL7, FBXO11, FBXO34, FFAR1, FGF12, FOXF1, FOXO3B, FPGS, FRAS1, FRRS1, FXYD7, FYCO1, FZD9, GABRB2, GAL3ST3, GALNT18, GARIN5A, GASK1A, GBP1, GDNF, GGA1, GJB4, GLI3, GNG4, GPR88, GPX6, GRHL2, GRID2IP, GRM1, GUCY2F, GXYLT1, H4C1, HECTD2, HECTD3, HERC2, HIF1A, HIF3A, HNF4A, HOOK3, HOXB13, HSD11B1L, HUS1B, IDUA, IFNL2, IL36RN, INO80D, INTS1, INTS15, IPO4, ITGA7, ITGB8, ITPR3, JPH4, KBTBD4, KCNG2, KCNH1, KCNMA1, KHSRP, KIAA1671, KIF4B, KLHL10, KLHL20, KLHL38, KRI1, KRTAP13-2, LAMB3, LASP1, LDLRAD3, LILRA3, LONP1, LRBA, LY6G6D, LYPD1, MAB21L2, MAB21L3, MAGEB1, MAGEB18, MAGEB4, MAP1A, MARCKS, MDH1, MED12L, MEPCE, MFSD2B, MGRN1, MMP9, MN1, MORC2, MRGPRE, MSL3, MTCL3, MTHFR, MTR, MUC16, MYEF2, MYH6, MYH8, MYO7B, NACC1, NADK, NCOA1, NCOA2, NCR3, NEB, NEFL, NELL1, NGEF, NISCH, NKD1, NKX2-1, NOTCH3, NPC1L1, NPR3, NRAP, NRAS, NRBP1, NREP, NRP2, NRXN3, NSD2, NSMAF, NT5DC2, NTRK2, NUP214, NWD1, OCSTAMP, OLFM1, OR4C6, OR51S1, OR56A3, ORAI2, P2RY10, P4HA2, PADI4, PAQR8, PBX1, PCDH17, PCDHA1, PCDHA4, PCDHAC1, PCDHB6, PCDHGA2, PDGFRL, PDIK1L, PHETA1, PHKG1, PIGZ, PIK3CD, PKHD1, PLA2G6, PLEKHA5, PLEKHM3, PLEKHN1, PLPBP, PMP22, POLR3C, PPIL2, PPM1F, PPT2, PRAM1, PRDM16, PRICKLE4, PRKACG, PRKRA, PRODH, PROM1, PRRC2A, PRSS36, PRSS38, PTCH1, PTCHD3, PTDSS2, PTGFRN, PTPRU, PUS10, PYCARD, RAC3, RAD9A, RAI1, RALBP1, RASAL2, RBM12B, RBM47, RBP5, RC3H1, REG1B, RGPD4, RGS3, RHBDL1, RLBP1, RNF138, RSPO2, RTL1, RTN1, RTP4, RYR1, SACK1E, SAE1, SATB2, SCEL, SCLT1, SEC16A, SEMA4F, SEMA5A, SFRP1, SGCZ, SGSH, SH2D4B, SHISAL1, SKP1, SLC11A1, SLC12A5, SLC17A7, SLC24A4, SLC25A16, SLC27A3, SLC28A3, SLC34A3, SLC35A1, SLC35A2, SLC36A2, SLC45A4, SLC46A3, SLC5A3, SLC67A2, SLC7A4, SLC9A1, SMARCA4, SMARCC1, SMC1A, SMCHD1, SMYD4, SNAI3, SNED1, SNX19, SORCS3, SOX5, SPATA33, SPHK2, SPN, SPTB, SREBF2, SRSF3, SSTR1, STAT5B, STXBP4, STXBP6, SULT1A2, SV2B, SVEP1, SVIL, SYCE1, SYN1, SYNPO2, SYT10, SYT2, TAC1, TAGAP, TBC1D12, TCEAL4, TFB1M, TFCP2L1, TIPE1, TK1, TLE6, TMC3, TMEM145, TMEM38A, TMEM51, TMPO, TMTC1, TNFRSF10D, TNFRSF11A, TNFRSF11B, TOX3, TP53, TP53TG5, TRH, TRIM2, TRIM46, TRIM64, TRIT1, TRPM5, TRRAP, TSC2, TSNARE1, TTC14, TTC39B, TVP23B, UIMC1, UNC5CL, UROC1, USP40, UTRN, VPS11, WASF2, WASHC1, WDR3, WDR81, WNT10A, WWC1, XDH, XIRP1, ZFHX3, ZFHX4, ZFP30, ZFP36L2, ZFX, ZMYM6, ZMYND15, ZNF282, ZNF324B, ZNF331, ZNF503, ZNF564, ZNF782, ZNF862, ZNHIT6, ZSWIM6
